Paper: PMC12241453
Source: Rummagene, which extracts columns of genes from supplementary tables. Genes are given as human symbols even where the study used another organism, and not in the table's order.

Column: 41598_2025_Article_10761.nxml-Table_1-Genes
Genes (5): MDM2 CDK4 AKT1 TP53 BCL2
